Source: Rummagene, which extracts columns of genes from supplementary tables. Genes are given as human symbols even where the study used another organism, and not in the table's order.

Genes (10): F3 F9 F8 F12 F5 F7 F11 F2 F10 ATP5PF
Column: 13346_2023_Article_1412.nxml--Run
Caption: To determine the impact of the concentrations of ethanol (X1), cineole (X**2**)  Compositions and responses of CSN-loaded invasomesF1F2F3F4F5F6F7F8F9F10F11F12F13F14F15

Paper: PMC10761454
